Paper: PMC11539028
Source: Rummagene, which extracts columns of genes from supplementary tables. Genes are given as human symbols even where the study used another organism, and not in the table's order.

Column: FBA2-6-565-s002.pdf-1-Gene
Genes (14): CDH18, DDR2, GAPDH, GATA4, MESP1, MYH6, NANOG, NKX2-5, POSTN, POU5F1, TBX5, TBXT, TMEM182, TNNT2
